Paper: PMC3524297
Source: Rummagene, which extracts columns of genes from supplementary tables. Genes are given as human symbols even where the study used another organism, and not in the table's order.

Column: pjab-85-143.nxml--TLR
Caption: Recent findings have shown the existence of endogenous TLR ligands28 (**Table 2**)  Endogenous ligands of TLRsTLR2TLR3TLR4TLR7TLR9
Genes (5): TLR4, TLR7, TLR2, TLR3, TLR9
